Source: Rummagene, which extracts columns of genes from supplementary tables. Genes are given as human symbols even where the study used another organism, and not in the table's order.

Genes (82): IKBKG, ZGLP1, NIPSNAP1, PHKB, ZSWIM3, CRTC1, ZNF154, PRKACA, KCTD17, MMP24, MAMLD1, GLG1, ZNF569, UBE2L3, SLC24A3, ARMCX2, ENDOV, NMT1, GALR1, DNAJC5, ZNF74, PRDM15, MAPT, GNAZ, SKA1, KLK10, RPS6KA3, ZNF519, MEI1, DIRAS1, ZNF69, GLA, POLR3F, OPA3, RNMT, SSBP4, DRICH1, MAGEH1, AP1S2, SPHK2, MAST1, RNF112, ATP6AP1, ZCCHC3, SLC35E4, PACSIN2, SPPL2C, MAGED1, SLC47A1, TMEM38A, WDR4, NEXMIF, TMEM121B, UNC13A, GTSE1, KDM5D, CBX6, IL17RA, MEIS3, TMEM145, CCDC157, PRKCG, ZNF229, HSFX1, ZCCHC12, SYT5, BRCC3, CHMP1B, MAP3K14, YPEL1, TOM1L1, RBFA, NLGN4X, GNAL, B3GALT5, PIK3R2, SGSH, RAB22A, TSPYL2, FKBP1A, ZSCAN18, TK1
Column: elife-70779-fig8-data2.xlsx-Raw_enrichment_results-Unnamed_2093
Caption: of the adjusted p-value of each term. See also Figure 8—source data 1 and **Figure 8—source data 2**  Enrichment results of the genes in the consensus module (colored ‘turquoise’)

Genes (80): TMLHE, RBBP9, MPPE1, NPTX1, PKNOX1, SLC47A1, PGK1, CBX7, DBP, IGLON5, CRHR1, PGS1, TMPRSS6, ZNF570, SCARF2, CACNG7, MAGED4B, PCP4, RAB39B, TMEM121B, HOMER3, ADGRL1, UQCC1, PEX26, OSBP2, DCC, SREBF2, CTSA, SIRPA, CHMP1B, ACBD4, KCNG2, ADNP2, MAP1S, ARL17A, PPP6R1, FARSA, LONP2, ZNRF1, TFF3, MEGF8, ESCO1, QPCTL, ZNF180, CERK, MAPK1, VAPB, GDI1, NAA20, SIN3B, BEX5, SLC26A11, BCR, ARMCX3, ELL, YPEL1, RAB3A, PGRMC1, THOP1, ZNF671, AKAP10, CNKSR2, TTLL1, ZNF512B, FDX2, NF2, SYAP1, SLC2A11, ZNF329, USP51, GABRA3, NRSN2, STS, FGD1, CD99L2, RNF215, ZNF878, COX11, LRRC37A, SLC8A2
Column: elife-70779-fig8-data2.xlsx-Raw_enrichment_results-Unnamed_2094
Caption: of the adjusted p-value of each term. See also Figure 8—source data 1 and **Figure 8—source data 2**  Enrichment results of the genes in the consensus module (colored ‘turquoise’)

Genes (80): VSIG10L, MBD2, KLHL34, SEC14L4, BRSK1, ZNF814, FAM156A, TNFRSF13C, SPRY3, GNAS, ZNF544, HEXIM1, SLC35D4, CABP7, TRIB3, U2AF1, GABRQ, MAGEH1, RBM12, SAMD10, LRRC37A2, TUBA8, PRDM15, ZNF563, RPS6KA6, CNFN, CA11, PDE4C, PPM1F, PEX26, ZNF554, PVR, G6PD, PDE4A, HLF, UBQLN2, RPTOR, CACNG8, USP22, ZNF540, AFG3L2, STK35, SLC37A1, CABIN1, C2CD4C, VPREB3, SUGP2, AKAP10, TIMP2, ZFP1, TBC1D22A, ENDOV, OCEL1, CRNKL1, SSTR3, TMSB15A, SEC23B, INSL3, SYNGR1, NHS, MCAT, MAPK1, MPPE1, N4BP1, ARMCX2, TMLHE, SPPL2C, SLC66A2, KPTN, SHROOM2, INPP5J, KLHL22, ZNF335, AKAP8, REX1BD, NSF, NSDHL, CALR, NKRF, DMWD
Column: elife-70779-fig8-data2.xlsx-Raw_enrichment_results-Unnamed_2095
Caption: of the adjusted p-value of each term. See also Figure 8—source data 1 and **Figure 8—source data 2**  Enrichment results of the genes in the consensus module (colored ‘turquoise’)

Genes (77): TOMM40, IKBKG, SLC24A3, TCEA2, MAPT, TSPYL2, AFG3L2, IL11, PHF20, SHC2, BABAM1, RMC1, NSDHL, PNMA3, ZSCAN1, SSBP4, KCNJ12, WIZ, ELFN2, CANT1, ARMCX5, RAD23A, SPIN3, KCNN1, FUT1, TUBA8, MBOAT7, WNT3, SPRY3, RAI2, ZNF280B, TMEM59L, CEP76, TMEM191B, MYPOP, CFAP61, USP51, MGAT3, TFF3, HEXIM2, MMD, DHPS, NPTX1, PHLDB3, PI4KA, ST8SIA3, EDN3, ZNF711, CLCN4, HAS1, CDH22, RNF215, SLC35E4, USP22, CSNK2A1, CDKN2D, TTLL12, ADORA2A, ZFY, TMC2, CBLN1, TAFA5, ARL17A, SMPX, ADAT1, ZNF556, SMIM45, SEPTIN6, PKNOX1, DRG1, NAPA, RRP1B, ARMC6, ZNF584, RBFA, SLC2A11, BAIAP2
Column: elife-70779-fig8-data2.xlsx-Raw_enrichment_results-Unnamed_2096
Caption: of the adjusted p-value of each term. See also Figure 8—source data 1 and **Figure 8—source data 2**  Enrichment results of the genes in the consensus module (colored ‘turquoise’)

Genes (78): CBX8, ZNF132, UBQLN2, TULP2, NOVA2, DKC1, NOP56, NACC1, ZNF649, LRRC37A2, NEDD4L, NSF, CARM1, CABIN1, ABHD8, ALG12, SIPA1L3, RPRML, NOG, PNMA6A, CLPTM1, GNAZ, LENG9, SRXN1, SLC37A1, ANKRD29, NOS2, MPPED1, U2AF1, TMEM191B, SCML2, ADNP2, PVALEF, LSM14B, EIF4ENIF1, TP53RK, SERPIND1, SGSM1, PDXP, SEC14L4, OPRL1, HCCS, ZSCAN18, DIAPH2, INSM1, RPTOR, ZFP92, KCNJ12, SEH1L, FMNL1, GPRASP1, ELL, SLC25A42, UPF3B, ZNF57, ZNF575, RSPH14, ZFY, UBE2S, BEX5, FGD1, DGCR6, OSBP2, MAST3, MADCAM1, VAT1L, FBXW9, ZNF541, EPB41L1, MBTPS2, ZXDB, SEPTIN3, NAA20, HEATR3, KLHL26, PDXK, MIEF1, EPS15L1
Column: elife-70779-fig8-data2.xlsx-Raw_enrichment_results-Unnamed_2097
Caption: of the adjusted p-value of each term. See also Figure 8—source data 1 and **Figure 8—source data 2**  Enrichment results of the genes in the consensus module (colored ‘turquoise’)

Genes (78): TNPO2, DGKE, SNAP29, DLGAP4, DGCR6, ZNF615, FSCN2, ZSWIM9, NLK, GATD3, RRP7A, NPEPPS, CACNA1I, ADORA2A, WNT3, CBX4, GRK3, ZNF324B, DGCR2, DPF1, PIK3R2, SULF2, SEC14L6, XRCC1, MSL3, TTC39C, DDA1, TOX3, GEMIN7, ARHGEF9, REX1BD, WDR4, BAIAP2, PISD, LOC102724200, YIPF2, ZNF329, PCDH19, RRP1B, ZNF628, PDHA1, SHC2, BORCS8, MPP1, SLC35E1, SS18L1, RNMT, SULT4A1, NLRP2, ATP2B3, PPP5C, BCR, CRTC1, GNAZ, SCRT2, IER2, NOS2, SPIN3, MAP3K14, MAGEH1, ZNF77, MOV10L1, TMSB15A, NAPB, INSM1, DHDH, GRP, PTCHD1, HCN2, GCAT, GPRASP2, CDYL2, DDX3Y, PTPRA, DRG1, PNMA6F, ARL17A, RNF113A
Column: elife-70779-fig8-data2.xlsx-Raw_enrichment_results-Unnamed_2098
Caption: of the adjusted p-value of each term. See also Figure 8—source data 1 and **Figure 8—source data 2**  Enrichment results of the genes in the consensus module (colored ‘turquoise’)

Genes (78): RNF152, CACNA1A, CCDC106, ARMCX5, NSF, KCNN4, LHB, BRCC3, SGSM1, CABYR, SUGP2, GNRH2, GTPBP3, POLRMT, TMEM255A, PACSIN2, CRHR1, SH3KBP1, SLC35E4, PVALEF, CENPN, TIMM29, MADCAM1, CLTCL1, AKAP1, GALR3, PKNOX1, LOC102724594, GPRASP3, GID8, MAST1, ZNF324, PRR14L, SEZ6L, AMER1, P2RX6, DGCR2, DRICH1, PNPLA5, TLE6, TMEM143, RPRML, EIF4ENIF1, GP6, RPGRIP1L, FAM110A, PNCK, SPINT2, PNMA8A, NCAN, ARHGDIA, UTY, RAB3A, MED26, ATP2B3, BCR, CSTF2, PDXK, TBC1D16, SYNDIG1, KCNB1, USP51, ZNF544, ADSL, FRMPD4, PPP1R37, PDK3, TMEM59L, PPP2R1A, TMEM97, NAPB, NDRG3, KPNB1, PANX2, AIRE, NLK, ZNF519, SPIN2B
Column: elife-70779-fig8-data2.xlsx-Raw_enrichment_results-Unnamed_2099
Caption: of the adjusted p-value of each term. See also Figure 8—source data 1 and **Figure 8—source data 2**  Enrichment results of the genes in the consensus module (colored ‘turquoise’)

Genes (78): CLTCL1, PNMA8B, SPPL2C, PNPLA3, DENND6B, YJEFN3, DRICH1, FAAH2, PTGIS, ESCO1, GRK3, ANKRD54, LIN7B, DSN1, TLE5, GATD3, UNC13A, ARMC6, WNT3, DNASE1L1, ZSWIM4, ZNF610, TBKBP1, CMIP, CFAP410, SLC25A17, HPS4, EIF1AX, TNFRSF11A, CHRNA4, TRAPPC2, FSCN2, SLC7A4, UBQLN2, LANCL3, SYNDIG1, U2AF1, EPN1, BEX1, SGSH, GPRASP1, SEPTIN5, KPNB1, PDZD4, FARSA, RSPO4, HCN2, RDH13, NLGN4Y, ZC3H12B, DEPDC5, ZBTB45, ZNF521, VMA12, ZNF223, AVP, TMEM97, FTO, SYNGR4, KLHL26, OSBP2, SSBP4, ERVK3-1, CATSPERG, TMEM38A, VPREB3, TRMT2B, FGF22, EPX, RAB39B, PRR14L, TTLL1, SMARCA4, NKPD1, MAFG, APMAP, RBM11, XIAP
Column: elife-70779-fig8-data2.xlsx-Raw_enrichment_results-Unnamed_2100
Caption: of the adjusted p-value of each term. See also Figure 8—source data 1 and **Figure 8—source data 2**  Enrichment results of the genes in the consensus module (colored ‘turquoise’)

Genes (78): GLRA2, PALM3, APMAP, ARHGEF9, TSPOAP1, TAF4B, ELL, SBF1, SPC24, SLC35D4, GNB1L, ZNF233, RPRML, ZSCAN5B, XK, AR, BLOC1S3, SAMM50, L1CAM, DEPDC5, POLRMT, CDH7, ATP6AP1, CALR, YWHAH, CILP2, RMC1, MAPT, GNA11, KCNQ2, TMEM191C, SLC26A11, ZNF28, PALM, SLC25A42, RRP1B, ZSCAN22, C19orf73, MYADML2, MCAT, AIRE, CES5A, L3MBTL2, TBKBP1, TCEAL1, DCAF12L2, KCNJ14, TMLHE, ARHGDIA, CALM3, TMEM74B, TIMM8A, PPP1R12C, CRTC1, ZCCHC3, ASPHD2, SLC2A11, BLCAP, SEPTIN5, GGN, MAP1S, MRPL10, NRIP1, MN1, UBOX5, VMA12, B4GALT5, SPIN3, SARM1, ENTPD6, RPS6KA3, SLC16A8, SIN3B, CDH13, GPRASP2, INPP5J, VPREB3, SUMO3
Column: elife-70779-fig8-data2.xlsx-Raw_enrichment_results-Unnamed_2101
Caption: of the adjusted p-value of each term. See also Figure 8—source data 1 and **Figure 8—source data 2**  Enrichment results of the genes in the consensus module (colored ‘turquoise’)

Genes (77): NALF2, INSL3, USP25, OCEL1, ZNF285, CFAP410, AP1S2, SPRED3, SLC2A11, PYGB, CNKSR2, SARM1, CYTH2, PRKACA, ZSCAN5A, GNAO1, PITPNB, PDXK, PPFIA3, RAD23A, MAFG, FASTKD5, NECAB2, MTMR4, HOMER3, PBX4, UBE2L3, AMER1, EEF1A2, BORCS8, NNAT, LRRC37A, RTL10, BAIAP2L2, SYN3, DRG1, CELF5, FGF22, TMX3, SLX9, GDI1, MAPK8IP2, SPRY3, ENTPD6, KPNB1, YWHAH, HPS4, RAB3D, SPATA2, NRSN2, RMC1, ADORA2A, NOTUM, ZNF468, SP6, GPRASP3, PLPPR3, REX1BD, PARVB, DYNLT3, TTLL12, DNASE1L1, SYT5, ARHGEF9, RANGAP1, DACT3, ENDOV, SMARCA1, RADX, GNB1L, ZNF584, EXOC3L2, KCTD1, MRPL10, GLA, ANKRD29, C20orf202
Column: elife-70779-fig8-data2.xlsx-Raw_enrichment_results-Unnamed_2102
Caption: of the adjusted p-value of each term. See also Figure 8—source data 1 and **Figure 8—source data 2**  Enrichment results of the genes in the consensus module (colored ‘turquoise’)

Genes (77): UPB1, SHISAL1, STRN4, ZNF229, TTC39C, TBKBP1, ADARB1, UBL4A, FZR1, DLG3, MPPED1, SLC17A7, NOTUM, SLC38A8, TMEM59L, LRRC37A2, RBBP7, TMEM184B, PYGB, GINS1, ABHD8, PNPO, DOK6, KLHL34, ZC3H7B, UNC119, ARMCX1, BEX1, PPM1E, YPEL1, TBC1D8B, SP6, ZFY, PPP6R1, CABIN1, CDH2, TRPM2, XBP1, RYR1, RFPL2, ANKRD29, ATP6AP1, AMFR, ZC4H2, PALM, OCRL, ZNF845, SHANK3, LMTK3, AZU1, STMN3, GATD3, SUGP2, BCAS4, ZNF132, NPTX1, LZTS3, SNPH, AMER1, LARGE1, KCNN1, CHODL, MN1, NCAN, ZNF582, VSTM2L, ARVCF, RAC3, ZNF14, MARK4, NACC1, ADGRL1, TRIB3, TSPAN7, EIF4ENIF1, PLPPR2, RTL10
Column: elife-70779-fig8-data2.xlsx-Raw_enrichment_results-Unnamed_2103
Caption: of the adjusted p-value of each term. See also Figure 8—source data 1 and **Figure 8—source data 2**  Enrichment results of the genes in the consensus module (colored ‘turquoise’)

Genes (77): ARMCX3, RTL6, CAPN12, IL11, SYN3, CASK, PIGS, KREMEN1, HAPLN4, TANGO2, TTI1, TTC39C, PLCXD1, AIRE, ELAVL3, PITPNB, CSNK2A1, ARL17A, ZNF324B, FKBP1A, UNC119, MYADM, MRPL10, PRR15L, ZNF682, GINS1, SLC1A6, CABYR, ZC4H2, REPS2, SMPX, TRIM37, SPHK2, PNPO, SULT4A1, DNAJC5, MED16, IER2, PISD, FRMPD3, NONO, ADORA2A, RAC3, RTTN, MAPK1, MAST3, GDI1, RAB40A, NUDT21, SLC25A14, TOM1, DUS1L, PCBP3, ADNP, ERCC2, FKRP, KLHL26, NCAM2, G6PD, MISP, ZNF180, MFSD12, AR, DDRGK1, B4GALT6, MBTPS1, KCNJ4, NANP, ARMC6, SUMO3, ZNF667, DDA1, TEF, RPTOR, SCAF1, SGSM1, ARVCF
Column: elife-70779-fig8-data2.xlsx-Raw_enrichment_results-Unnamed_2104
Caption: of the adjusted p-value of each term. See also Figure 8—source data 1 and **Figure 8—source data 2**  Enrichment results of the genes in the consensus module (colored ‘turquoise’)

Genes (77): RTN4R, R3HDM4, TM6SF2, PNPLA5, PRKCG, SLC9A7, AKAP8, UBE2S, MCTS2, PIGS, SLC32A1, SLX9, FASN, TOM1, PJA1, HNRNPL, NFE2L1, SP6, DDX3Y, NHSL2, SLC25A42, PRPS1, NHS, CCDC188, UPB1, RASD2, DUS1L, NANP, ARMCX2, ARHGAP35, YWHAH, ALDOC, ZNF653, DNAAF9, CBLN2, SMG8, PIK3R2, PIP5K1C, XBP1, GTPBP3, AR, TCEAL1, DESI1, CACNA1A, HSDL1, CRTC1, MOCS3, ZNF626, APP, RASL10A, UBL4A, ASMTL, JOSD1, NSF, ZFP28, GAREM1, PPM1F, OGFOD1, PRMT1, AZU1, DBP, SRXN1, ZNF512B, ARHGAP36, CABYR, POLR1G, PVR, IKBKG, ZNF324, GRK3, BAIAP2, PCNT, ZNF521, EIF2S3, CFAP410, NUP50, SIRPB1
Column: elife-70779-fig8-data2.xlsx-Raw_enrichment_results-Unnamed_2105
Caption: of the adjusted p-value of each term. See also Figure 8—source data 1 and **Figure 8—source data 2**  Enrichment results of the genes in the consensus module (colored ‘turquoise’)

Genes (76): ASXL3, UBE2Z, ADARB1, SGSM1, PNPLA3, KCNG1, ARSL, PVALEF, CPT1C, MED16, STK26, CDK16, RASD2, AP1B1, NPTXR, ACTR5, NETO1, TAF4B, RTN4R, RFPL2, ZNF280B, TPX2, SCRT2, SIRPA, ZNF66, RBFOX2, CSNK1D, RAI2, WNT3, CACNG8, PDK3, RTL5, NUP93, MATK, ARMCX5, KISS1R, TRPM2, GDPD1, IL17RA, RINL, ZNF470, ALDOC, FAM222B, YJEFN3, NALF2, SIRAL2, ADAMTS5, ATRN, PJA1, ZNF521, G6PD, UNC13A, FOSB, UTY, WIZ, PNPO, SAMD10, BORCS8, ZSWIM4, RAB3A, ZNF74, FASN, SEZ6L, ECSIT, NPAS1, CA11, TSC22D3, ZBTB45, KREMEN1, HOMER3, ZNF628, MEI1, TOMM40, XKR7, ADAD2, DKC1
Column: elife-70779-fig8-data2.xlsx-Raw_enrichment_results-Unnamed_2106
Caption: of the adjusted p-value of each term. See also Figure 8—source data 1 and **Figure 8—source data 2**  Enrichment results of the genes in the consensus module (colored ‘turquoise’)

Genes (76): HS6ST2, POLR2E, ACSL4, SREBF2, NLGN4X, RASL10A, XK, PRR15L, SAMM50, FOXRED2, PDE4C, NOL4, TMEM121B, BBC3, PALM3, TM9SF4, MBOAT7, FBXO27, ZFR2, RSPH14, RPRML, FAM222B, SUGP2, FOXK2, TAF4B, SMIM17, PHOSPHO1, RTN2, KCTD1, CILP2, SCARF2, MPP1, TMSB4Y, BEX1, PPP1R16B, WFDC1, FSCN2, CCDC106, CITED1, SUMO3, ATP9A, NONO, GRK3, PDYN, CBX6, YPEL2, NALF2, ZCCHC3, CLPTM1, SCML2, SYN3, R3HDM4, PCBP3, FUT1, AP2A1, ADISSP, AP1M1, ZCCHC18, FAM110A, KIF3B, GTSE1, PTGR3, MAP1S, TCEA2, FLOT2, ZNF430, NEFH, ZNF74, DKC1, ZNF69, ARL2BP, ASPHD2, HEMK2, USP11, CSNK1D, NCAN
Column: elife-70779-fig8-data2.xlsx-Raw_enrichment_results-Unnamed_2107
Caption: of the adjusted p-value of each term. See also Figure 8—source data 1 and **Figure 8—source data 2**  Enrichment results of the genes in the consensus module (colored ‘turquoise’)

Genes (78): GALR1, INSL3, PVALB, CBX7, SHISAL1, CACNG2, TULP2, KCTD1, SSBP4, EPS15L1, HPS4, PBX4, EPN1, STS, MEAK7, ARHGDIA, ZNF41, TNFRSF13C, PEG3, GEMIN7, FOXK2, KDM5D, HAPLN4, CDC25B, DHRS13, OPRL1, SCARF2, CCT8, CDKL5, ZNF878, PTPRT, CBARP, NIPSNAP1, NRSN2, NHSL2, PAK3, NFE2L1, SLX9, GNAZ, NPEPPS, CDH2, LARGE1, TSPAN7, NXPH3, ZNF714, BRCC3, MEIS3, ATF5, RWDD2B, COL6A1, NAP1L2, ZFP64, GPC3, TMC2, DHX40, PRKACA, CX3CL1, RAB40B, DLG3, SEZ6L, ATCAY, AP1B1, KISS1R, MPP1, FLOT2, LRFN1, PWWP3B, PEX26, OPA3, MAPRE2, CERK, DNMT3B, KIF3B, ARMC6, RAB40A, LILRB5, KLHL22, RSPO4
Column: elife-70779-fig8-data2.xlsx-Raw_enrichment_results-Unnamed_2108
Caption: of the adjusted p-value of each term. See also Figure 8—source data 1 and **Figure 8—source data 2**  Enrichment results of the genes in the consensus module (colored ‘turquoise’)

Genes (74): SRSF6, FTCD, TM6SF2, AP5S1, BCR, CASK, KCNG2, C20orf203, ZNF93, SLC8A2, LENG9, TUBA8, RADX, TBCD, TMEM74B, CIAPIN1, ZNF749, SYN1, TBC1D22A, ADARB1, GRIK1, TRIB3, KCNN1, KCTD17, ASPHD2, TRPC5, HPRT1, CLTC, B4GALT6, NOP56, KLHL22, INO80C, ZNF473, CHIC1, RAB40B, NMRK2, NUP50, TOM1, SEPTIN3, SPOP, SYNGR1, ZSCAN5B, ZNF493, SLC25A42, RAB39B, SLC35E1, TCEAL1, SHROOM2, EFNA2, ZMYM3, DHDH, CYP24A1, NF2, NEFH, ZNF563, DHRS13, TIMM50, SEZ6, RTL5, PPEF1, LOC102724594, MN1, NECAB3, MAFG, ADGRL1, CDH2, ELL, POLR2E, PI4KA, UBE2Z, QPCTL, KPNB1, USP10, PPP1R37
Column: elife-70779-fig8-data2.xlsx-Raw_enrichment_results-Unnamed_2109
Caption: of the adjusted p-value of each term. See also Figure 8—source data 1 and **Figure 8—source data 2**  Enrichment results of the genes in the consensus module (colored ‘turquoise’)

Genes (75): DNMT3B, SLC1A6, SIRAL2, KIAA0513, DHPS, PITPNB, SPATC1L, TBKBP1, PTPRA, DOK5, HCCS, PABIR2, ZNF208, NKPD1, SLC2A11, MYADML2, TAFA5, PHOSPHO1, REX1BD, QTGAL, MED26, TMLHE, LHB, APC2, THOC5, KPTN, FAM117A, CABP7, MAP1LC3A, CSNK2A1, PI4KA, ZSCAN5A, SEZ6, SNPH, TMEM191B, CITED1, SLC66A2, RRP7A, PTRH2, RNF128, NLRP2, CBARP, PANK2, GAREM1, SNAP29, SLC16A2, RASD2, POLR2C, RBM11, SELENOV, MAST3, TMPRSS6, YJEFN3, HTR2C, KCNC3, KRABD4, MN1, ZNF772, GIT1, ZFY, MGAT3, RADX, EEF2, PDHA1, TIAM1, PCBP3, TBCD, DMWD, ZNF682, NONO, L3MBTL1, BORCS8, SLC39A6, ELK1, B4GALT6
Column: elife-70779-fig8-data2.xlsx-Raw_enrichment_results-Unnamed_2110
Caption: of the adjusted p-value of each term. See also Figure 8—source data 1 and **Figure 8—source data 2**  Enrichment results of the genes in the consensus module (colored ‘turquoise’)

Genes (75): QTGAL, HUNK, SIRPA, DOK4, SCRT2, MOCOS, ASXL3, CILP2, PACSIN2, ZBTB7A, NOTUM, NECAB3, AVP, CORO6, GSE1, GARIN5A, SNAP29, AKAP8, TOX2, ZNF549, LIN7B, ZNF91, PIK3R2, GTSE1, PLK5, CA4, SSTR3, XBP1, FBXW9, MRPL10, KAT7, NCAN, CCDC157, EFNA2, ZNF582, PABPC1L2B, GAREM1, NXPH3, EID2B, GGT7, WDR44, FAM110A, MYPOP, CBLN4, PCNT, RNF128, NHSL2, ALG12, PITPNB, DGCR6, CABIN1, RTL8B, CLUL1, NAPA, P2RX6, RBFA, COL6A1, TBC1D8B, TMEM59L, FOXRED2, SH3KBP1, GIT1, BLOC1S3, GP6, ZFY, TMEM38A, RNF24, NIPSNAP1, SLC9A7, RLIM, ZNF630, MIEF1, ZNF626, MSL3, NRIP1
Column: elife-70779-fig8-data2.xlsx-Raw_enrichment_results-Unnamed_2111
Caption: of the adjusted p-value of each term. See also Figure 8—source data 1 and **Figure 8—source data 2**  Enrichment results of the genes in the consensus module (colored ‘turquoise’)

Genes (75): TNPO2, ITGA3, NEXMIF, ZNF416, SIN3B, CACNG2, GDAP1L1, DDX3Y, REXO1, WIZ, ADRA1D, ADNP2, DGCR2, FAM110A, ASPDH, ZNF66, FTSJ1, ADCYAP1, CORO6, SPOP, ZNF667, ELFN2, KLHL26, P2RX6, RSPO4, MAP7D2, C16orf95, RTL5, C19orf73, USP25, PABPC1L2A, TBC1D22A, ZNF541, ZNF681, TBC1D8B, RNF215, NOVA2, KREMEN1, STK35, XBP1, NOL4, UPB1, RAB3A, FTCD, SP6, APPBP2, CILP2, FHOD3, ADSL, KATNB1, RAC3, FRMPD4, CABP7, TSC22D3, ZCCHC12, LZTS3, DYRK1B, SMIM10L2B, MOV10L1, MIS18A, PWWP3A, SLC7A4, IL17RA, EXOC3L2, CREB3L3, MAP1LC3A, AURKA, EFCAB5, GSS, EPS8L1, PBX4, ASXL3, USP9Y, TTLL1, URB1
Column: elife-70779-fig8-data2.xlsx-Raw_enrichment_results-Unnamed_2112
Caption: of the adjusted p-value of each term. See also Figure 8—source data 1 and **Figure 8—source data 2**  Enrichment results of the genes in the consensus module (colored ‘turquoise’)

Genes (74): MCAT, TMSB4Y, CITED1, ZNF430, SLC7A4, PDE4C, APC2, LPIN2, RASL10A, PPP1R12C, SMIM10L2A, USB1, ANKRD24, TRAPPC2, URB1, DDX3Y, DDRGK1, RTBDN, TMEM74B, MAGEE2, SPATC1L, SGSM1, CELF4, CHODL, TMEM191C, MARK4, PDK2, SLC16A2, CRTC1, GGT7, CSTF1, PNPO, ZNF530, PPFIA3, MCHR1, KREMEN1, CCDC157, OCEL1, SEC14L4, PPP5C, KLF16, CLTCL1, FITM2, FBXO31, ACSL4, MAPRE2, BCAS3, RSPO4, FAM117A, PRPS1, TMEM121B, ZSWIM9, PDXP, ZNF14, NOL4, PANX2, PORCN, MMP24, AP1M1, TMC2, TAFA5, LRRC4B, C2CD4C, TCP10L, PGRMC1, ZFP28, KCTD17, PSMC4, DUS1L, SLC6A4, PRNP, PBX4, EIF1AX, ZNF726
Column: elife-70779-fig8-data2.xlsx-Raw_enrichment_results-Unnamed_2113
Caption: of the adjusted p-value of each term. See also Figure 8—source data 1 and **Figure 8—source data 2**  Enrichment results of the genes in the consensus module (colored ‘turquoise’)

Genes (72): PEX26, TSC22D3, SLC23A2, SLC9A6, TMEM143, PCNT, ST13, ZNF493, GRK3, RTL9, RNF215, SNPH, CNKSR2, SEC14L6, TTPAL, SYNJ1, MMP15, SYT5, PRR15L, STEEP1, SLC17A7, PABPC1L2B, JPH3, TTLL12, UQCC1, GSS, GCAT, RLIM, CSNK1G2, SEPTIN5, ELFN2, SHD, ZNF134, NCAM2, MAGEE1, UBE2L3, PLK5, BABAM1, NF1, DENND6B, ZNF14, SMIM17, ZNF546, SSBP4, ALG12, FASN, SHANK1, EPS15L1, RASL10A, KAT7, UTY, SYT4, METTL2A, CLTRN, MAST1, SAMD14, AKAIN1, INO80C, AP1B1, ZNF93, DNAAF9, TMEM74B, HOMER3, TMEM191C, EBP, ERCC2, PNMA8A, SHC2, SETBP1, FAM209B, VSTM2B, NOP56
Column: elife-70779-fig8-data2.xlsx-Raw_enrichment_results-Unnamed_2114
Caption: of the adjusted p-value of each term. See also Figure 8—source data 1 and **Figure 8—source data 2**  Enrichment results of the genes in the consensus module (colored ‘turquoise’)

Genes (70): ABHD8, ANKRD54, PEX26, LRRC37B, UBE2L3, ZNF780B, AP1B1, CFAP20, RAE1, MMP24OS, KLHL34, ACSL4, TBC1D25, DNAJB7, NEXMIF, TLK2, MOV10L1, APP, EPB41L3, GALR3, DCX, MADCAM1, FGF13, SEPTIN6, YPEL1, PTPRA, SLC35E1, ADISSP, PNMA8B, GNB1L, SEZ6L, BTBD2, SYNGR4, MPPED1, REXO1, IFNAR1, DRG1, TMSB4Y, MAPK8IP2, SLC39A6, PDXP, ZNF551, CDS2, POLR1G, NFE2L1, ZNF682, CSNK1D, ELL, C19orf12, KLHDC4, PPP6R1, AP1S2, NEFH, SEC14L4, ARK2N, FKBP1A, ATRX, ITGA3, SCAF1, FARSA, PKIG, SPAG4, KLK10, PEG3, PABPC1L2A, PPP1R9B, SUGP2, FSD1, TUBA8, ZNF208
Column: elife-70779-fig8-data2.xlsx-Raw_enrichment_results-Unnamed_2115
Caption: of the adjusted p-value of each term. See also Figure 8—source data 1 and **Figure 8—source data 2**  Enrichment results of the genes in the consensus module (colored ‘turquoise’)

Genes (72): PRMT1, EIF4ENIF1, SMPX, SHANK3, UBE2Z, ZNF671, PAK3, RNF113A, RHOT1, TRPC5, ARMC6, THOC5, L3MBTL2, ZNF749, TMEM191B, FOSB, TUBA8, CDC25B, GALR3, WDR13, MOCOS, KCNK15, RTL10, HCN2, ATRX, PANX2, AVP, YPEL1, SLC16A2, PCSK1N, SULT4A1, APOOL, XYLT2, CYB561, ZNF626, GRIN2D, ZNF66, SYAP1, BRSK1, MED26, LDOC1, ANKRD54, ADAMTS5, CTU2, CSNK2A2, DDA1, MMP24, MPND, RBM12, CALM3, CALR, CCNE1, KLF16, EIF3L, NLGN4Y, SIRPB1, PMEPA1, IGLON5, DNAJC28, REX1BD, AP3D1, SEC14L6, MAPK1, ZNF780A, PDK2, ZNF91, ARK2C, NEFH, FOXK2, TMEM200C, ASPHD2, CHGB
Column: elife-70779-fig8-data2.xlsx-Raw_enrichment_results-Unnamed_2116
Caption: of the adjusted p-value of each term. See also Figure 8—source data 1 and **Figure 8—source data 2**  Enrichment results of the genes in the consensus module (colored ‘turquoise’)

Genes (70): ANKRD54, EPN3, RHBDL3, SIRPA, GINS3, TMEM59L, PLCXD1, SLC25A42, DIAPH2, AFF2, VN1R1, GTPBP3, REPS2, SAMD14, RANGAP1, ACE, RIMS4, MBTPS2, ARHGAP28, CPT1C, TRPC5, GART, PISD, SLC35A2, NIPSNAP1, RAB40B, UBXN6, LZTS3, CDT1, RAB22A, PGK1, PHOSPHO1, SLC16A8, LRRN4, DENND6B, IL11, FHOD3, TMEM255A, PTPRM, MAPK1, HEMK2, HTR2C, ZNF66, SLC35E4, POLRMT, TSHZ3, UQCC1, NF2, ZNF587B, DGCR6, TMEM38A, DACT3, HPS4, CSNK1G2, RTN2, ARVCF, JSRP1, PCSK1N, ST8SIA5, ZNF714, PANK2, RAD23A, ZNF280B, PNPLA5, KCNJ14, DLGAP4, ZNF675, MAP3K10, NEXMIF, HAS1
Column: elife-70779-fig8-data2.xlsx-Raw_enrichment_results-Unnamed_2117
Caption: of the adjusted p-value of each term. See also Figure 8—source data 1 and **Figure 8—source data 2**  Enrichment results of the genes in the consensus module (colored ‘turquoise’)

Genes (68): ZDHHC15, TBCD, CACNA1G, SBF1, PPM1F, STK35, KLHL26, STRN4, KCNH6, NDRG4, KLHL13, TMEM185A, ZNF430, PTCHD1, VAPB, EIF3L, FGF22, BAIAP2L2, CELF4, NACC1, RNF24, SLC5A3, OPA3, LINGO3, GNAZ, NXPH3, ASMTL, SEMA6B, ZNF549, HDHD2, PIM2, SPAG4, C1GALT1C1, RAB12, AP2A1, C17orf75, ZNF649, ZNF493, DDRGK1, PNPLA3, PRR14L, RWDD2B, CLTCL1, BORCS8, YWHAB, OSBP2, UNC13A, DGCR2, CYTH2, BTBD2, TTC9B, SIN3B, PCDH19, ZSCAN1, CBFA2T3, PPP1R9B, UBE2S, PTPRM, MN1, NHS, ZNF681, RPS6KA6, TANGO2, BMP2, NDRG3, ZC3H7B, CABP7, ANKRD27
Column: elife-70779-fig8-data2.xlsx-Raw_enrichment_results-Unnamed_2118
Caption: of the adjusted p-value of each term. See also Figure 8—source data 1 and **Figure 8—source data 2**  Enrichment results of the genes in the consensus module (colored ‘turquoise’)

Genes (72): MAP1S, DRG1, TMC2, SEPTIN5, GNAS, PSMD11, TMEM184B, FAAP24, SAMM50, DOP1B, CTIF, NOP56, ACOT9, MAPK8IP2, ADRA1D, PALM, DEPDC5, XYLT2, CHAF1B, ZNF280B, KCNS1, ZCCHC12, TMPRSS9, ZNF778, SLC16A8, DNAAF9, ATF5, SYT4, GOT2, CCDC47, SPOP, QPCTL, CSTF2, CRTC1, GRIA3, ZNF416, MTCL1, CA10, ZNF208, ZNF615, BABAM1, CCDC157, APOOL, ASMT, ZNF726, CCT8, QTGAL, AP3D1, RAI2, DSN1, CACNA1A, PGRMC1, RBM12, BCR, TEF, ZSCAN18, FKRP, ZNF628, CCDC188, CCNP, RAB12, RIT2, PLCB1, ZNF714, NCAN, HSFX1, LMTK3, TIPE1, KCND1, ATRX, PITPNB, OTUD5
Column: elife-70779-fig8-data2.xlsx-Raw_enrichment_results-Unnamed_2119
Caption: of the adjusted p-value of each term. See also Figure 8—source data 1 and **Figure 8—source data 2**  Enrichment results of the genes in the consensus module (colored ‘turquoise’)

Genes (72): CPNE7, PLD3, RNF215, TMEM35A, PARVB, MTCL1, GNAZ, SHANK3, EPN3, ZSWIM4, DBP, ZNF493, PPP2R1A, RTN4R, ZNF329, LSM14B, SLC2A11, DCAF12L2, KCNJ4, CDKL5, PRNP, VSTM2B, RALBP1, JSRP1, MISP, BAIAP2L2, GPATCH1, GRIPAP1, LAMP5, CD99L2, ABHD8, NOP56, NKRF, PGK1, KCND1, ZNF473, ZNF711, SIM2, DYM, ADCYAP1, GNG7, PTPRS, HAPLN4, DMWD, YWHAH, GH1, GNRH2, PGRMC1, ATRN, ARHGAP35, PDK3, CDH8, PHF20, TOM1L1, ZIK1, SRC, CCDC106, CHAF1B, FAM117A, WFDC2, SETBP1, CSDC2, HOMER3, CDK5R1, INSL3, EIF4ENIF1, ARSF, XBP1, TIAM1, ZNF91, GNB1L, RTL10
Column: elife-70779-fig8-data2.xlsx-Raw_enrichment_results-Unnamed_2120
Caption: of the adjusted p-value of each term. See also Figure 8—source data 1 and **Figure 8—source data 2**  Enrichment results of the genes in the consensus module (colored ‘turquoise’)

Genes (72): PAK5, SPATA2L, JOSD1, SCN4A, LINGO3, ADISSP, LIPG, GRIPAP1, NPAS1, TAB3, BLCAP, PLPPR3, ARVCF, KCNN1, WDR88, RALBP1, TM6SF2, ZNF681, SLC23A2, C19orf12, KCNC3, RPS6KA6, BCR, ACOT8, HUNK, ZNF74, PISD, CACNA1G, MYPOP, KREMEN1, KAT7, SMARCA1, CABIN1, COX11, PALM3, ASIC2, TMEM184B, PTPRA, STS, ZNF530, LPIN2, CA11, VAPA, AVP, BEAN1, HLCS, ZNF208, ZNF544, SS18L1, DLGAP4, SIM2, SEC14L4, ZSCAN5B, RTL10, NSDHL, SHISAL1, SEPTIN6, HIPK4, DIRAS1, ARK2N, TIMM8A, ACR, DDA1, DIAPH2, RFPL2, SUGP2, TINCR, DESI1, STEEP1, RS1, TFE3, ZNF610
Column: elife-70779-fig8-data2.xlsx-Raw_enrichment_results-Unnamed_2121
Caption: of the adjusted p-value of each term. See also Figure 8—source data 1 and **Figure 8—source data 2**  Enrichment results of the genes in the consensus module (colored ‘turquoise’)

Genes (72): ADORA2A, UBOX5, HLF, ZNF551, ERVK3-1, CA10, SHROOM2, CDS2, PRKACA, NAPG, SYN3, CDC25B, DLGAP1, CCNE1, ARVCF, ZNF528, DYRK1A, WDR45, CMTM1, VAPA, AZU1, SCARF2, THOP1, FUT1, NKRF, NOVA2, NDRG3, UPF3B, TMPRSS9, DNAL4, PLCXD1, ARMC6, PPEF1, LRP3, HLCS, GARIN5A, ZNF711, LANCL3, ZNF582, PCDH19, TANGO2, XPNPEP2, DRICH1, DEPDC5, BBC3, SPTBN4, SLC35E4, YJEFN3, ZNF91, LRRC37A3, ZSWIM3, NNAT, KCNJ4, ARK2C, ZNF726, SREBF2, TMEM132E, MIS18A, SAFB, GTPBP3, GNRH2, ANKEF1, MYO5B, TFE3, ITGA3, RASL10A, MAST3, ARMCX1, RTL6, HRH3, FANCA, PNMA6A
Column: elife-70779-fig8-data2.xlsx-Raw_enrichment_results-Unnamed_2122
Caption: of the adjusted p-value of each term. See also Figure 8—source data 1 and **Figure 8—source data 2**  Enrichment results of the genes in the consensus module (colored ‘turquoise’)

Genes (72): SNAP25, ARMCX3, SGSM1, PDHA1, NUP50, CTSA, DYRK1A, TULP2, AP5S1, MMD, MAGIX, CCDC120, ZNF675, DSN1, MED16, CILP2, NPTXR, UTP14A, HSD11B1L, SLC25A42, RNF113A, AVP, XK, GNAL, ST8SIA5, PPP5C, CSTF2, ZNF830, MEIS3, ZNF154, KCNJ6, NAPG, LRRC4B, ADGRL1, CHGB, ZNF554, CABLES2, VSTM2L, SEPTIN6, RGS9, TANGO2, PIK3R2, PDK2, PNMA6F, DIAPH2, TCP10L, MBD1, VSTM2B, TOM1L1, CMTM4, ZNF28, LARGE1, ZNF667, KLHL22, GNG7, RTN4R, ARSL, VPREB3, AP1B1, ZSCAN22, TNFRSF13C, JOSD1, MSL3, UNC13A, FASTKD5, AKAIN1, TSHZ3, OSBP2, GPI, SPIRE2, YWHAH, LTBP4
Column: elife-70779-fig8-data2.xlsx-Raw_enrichment_results-Unnamed_2123
Caption: of the adjusted p-value of each term. See also Figure 8—source data 1 and **Figure 8—source data 2**  Enrichment results of the genes in the consensus module (colored ‘turquoise’)

Genes (73): BORCS8, SYT3, TRMT6, ZNF335, BTBD3, TCF25, UBOX5, SKA1, DRG1, DHDH, NUMBL, ANKRD27, CCDC188, ZNF671, TRMT2B, RAB3A, GRK3, PCDH19, MAP1S, CA7, NOG, RFPL2, SYNJ1, ZNF556, LZTS3, CBX6, RHOXF1, GNAL, PNMA8C, B3GALT5, PRDM15, CACNG5, DIRAS1, SRC, GID8, COX11, ZNF584, LIG3, SIRAL2, R3HDM4, ATP2B3, ZNF74, SAMD14, PRPS2, INPP5J, SLC2A11, SLC8A2, TSPAN7, PBX4, ZNF468, TTI1, PI4KA, PANK2, SH3KBP1, HDHD2, SLC1A6, ZNF470, CHMP1B, CBX7, PDCD2L, MAGIX, EPB41L3, TOM1, SLC25A14, NEFH, SMIM45, LONP1, ARSF, SYP, NPTXR, ZNF681, TMEM255A, C19orf12
Column: elife-70779-fig8-data2.xlsx-Raw_enrichment_results-Unnamed_2124
Caption: of the adjusted p-value of each term. See also Figure 8—source data 1 and **Figure 8—source data 2**  Enrichment results of the genes in the consensus module (colored ‘turquoise’)

Genes (74): EGLN2, RASD2, MAP7D2, ZNF181, CACNG4, TFF3, CSTF2, SEPTIN3, CACNA1F, CHMP1B, FASTKD5, PDE4C, KLHL22, LHB, NCAN, ZNF57, BLCAP, MPPE1, CCNE1, DRG1, MLLT1, DCC, ARHGAP36, RTN4R, ZNF726, SHANK1, DNAAF9, KISS1R, CTIF, INSL3, AP1S2, THOC5, THOP1, TMEM255A, ZNF324B, HLF, SEZ6L, SLC12A5, PPP1R3F, ARMCX1, PPP1R9B, IFNAR1, ATP6AP2, MC1R, SLC32A1, KPTN, SLC37A1, ZNF845, RRAD, PNMA8A, TMSB15A, RNF24, NLGN4X, CHRNA4, DGKE, C1GALT1C1, AKAP8, RAD51D, SYNGR1, LRRN4, ISM1, ZNF14, SERPIND1, ZNF587B, TDRD12, ADORA2A, CBX7, SYN3, PTPRM, PNCK, GTSE1, CBX6, PRR14L, SMIM17
Column: elife-70779-fig8-data2.xlsx-Raw_enrichment_results-Unnamed_2125
Caption: of the adjusted p-value of each term. See also Figure 8—source data 1 and **Figure 8—source data 2**  Enrichment results of the genes in the consensus module (colored ‘turquoise’)

Genes (74): ZNF74, SYNGR1, LIN7B, PNMA8B, KCNN1, XIAP, ZNF30, SSBP4, MMD, MACROD2, DNAJC28, NLE1, CBX7, WIZ, ASPHD2, RAB12, SNAP29, POLR2E, AFG3L2, ZNF554, NAPA, CYP2A6, VSTM2B, KLK7, PSMD12, BMP2, ZNF682, SGSM1, GPRASP2, TCF20, GPRASP1, KCNQ2, ZNF835, ZNF77, HAPLN4, PSPN, MPPE1, WDR4, RBBP7, USP27X, ACTR5, ADRA1D, STS, ATRN, DYM, SLC37A1, STK26, PDZD4, FAAP24, CES3, MBD2, CERK, TIMM8A, MGAT3, FOXRED2, ZNF814, ZNF324, CDH22, GRIA3, EIF1AX, PPP1R3F, DEPDC5, TSHZ3, TUBB3, NNAT, NIPSNAP1, EIF4ENIF1, XYLT2, AKAP1, TOM1, PI4KA, CASK, PRKCG, LZTS3
Column: elife-70779-fig8-data2.xlsx-Raw_enrichment_results-Unnamed_2126
Caption: of the adjusted p-value of each term. See also Figure 8—source data 1 and **Figure 8—source data 2**  Enrichment results of the genes in the consensus module (colored ‘turquoise’)

Paper: PMC9005191 (part 142 of 167)
